Paper: PMC6307796
Gene lists read by software from the paper's tables and supplementary files (Rummagene). Names were converted to human gene symbols, whatever the organism studied; row order is not kept.

Column: pone.0209516.s001.xlsx-gene_selection-Gene
Caption: differentially expressed between the sorted Mtb specific central memory and effector memory T cells (**S1 Table**)  Genes evaluated by RT-PCR using Taqman PDARs.(XLSX)  Click here for additional data file
Genes (49): AXIN2 B3GALNT1 CAMK4 CCL5 CCR2 CCR4 CCR5 CCR6 CCR7 CCR9 CD27 CD38 CD40LG CXCL10 CXCR6 EPHA4 FCER1G GATA3 GNLY GPR15 GZMA GZMB GZMK ICOS IFNG IGF1R IL2RB IL6 ITGAX ITK JUNB LEF1 NFKB1 NIBAN1 PECAM1 PRF1 PRKCA PRR5L RORA RORC SELL SOCS1 STAT4 STAT5B TBX21 TCF7 TGFB1 TIMD4 TNF

Column: pone.0209516.s001.xlsx-Clean_Up_Procedure-From_Lab_book_2
Genes (5): GNLY ICOS RORC SELL TGFB1

Column: pone.0209516.s001.xlsx-Clean_Up_Procedure-Unnamed_4
Genes (8): CCR2 CD38 GZMA GZMB LEF1 NFKB1 PRR5L TBX21

Column: pone.0209516.s001.xlsx-Clean_Up_Procedure-Unnamed_6
Genes (11): ARHGEF18 AXIN2 CCR4 CCR5 CCR7 CD27 GZMK IGF1R IL2RB ITK NIBAN1

Column: pone.0209516.s001.xlsx-stats-D0_vs_6M_p-value
Genes (29): AXIN2 CCL2 CCR2 CCR4 CCR5 CCR7 CD27 CD38 GATA3 GNLY GZMA GZMB GZMK ICOS IFNG IGF1R IL2RB ITK LEF1 NFKB1 NIBAN1 PRF1 PRKCA PRR5L RORC SELL TBX21 TCF7L2 TGFB1
